Paper: PMC12611766
Gene lists read by software from the paper's tables and supplementary files (Rummagene). Names were converted to human gene symbols, whatever the organism studied; row order is not kept.

Column: 41586_2025_9448_MOESM3_ESM.xlsx-SupTable4_TargetedPanelGenes-Supplementary_Table_4_Targeted_panel_genes_hotspots
Genes (273): ACVR1, ACVR2A, AJUBA, AKT1, AKT3, ALB, ALK, AMER1, APC, AR, ARHGAP35, ARID1A, ARID1B, ARID2, ARID5B, ASXL1, ASXL2, ATM, ATRX, AXIN1, AXIN2, B2M, BAP1, BCL2, BCL2L11, BCOR, BCORL1, BMPR2, BRAF, BRCA1, BRCA2, CALR, CARD11, CASP8, CBFB, CBL, CBLB, CCND1, CCND3, CCNQ, CD274, CD79A, CD79B, CDH1, CDK12, CDK4, CDK6, CDKN1A, CDKN1B, CDKN2C, CEBPA, CHD4, CHEK2, CIC, CIDEB, CNBD1, CREBBP, CRLF2, CTCF, CTLA4, CTNNB1, CUL3, CXCR4, CYLD, DDX3X, DICER1, DIS3, DNMT3A, DNMT3B, EGFR, EIF1AX, ELF3, EP300, EPHA2, EPHA5, ERBB2, ERBB3, ERBB4, ERCC2, ERCC5, ERG, ESR1, ETV6, EZH2, FAS, FAT1, FAT2, FAT4, FBXW7, FGA, FGB, FGFR1, FGFR2, FGFR3, FOSL2, FOXA1, FOXA2, FOXL2, FOXO1, FOXP1, FOXP3, FOXQ1, FUBP1, GATA1, GATA2, GATA3, GCK, GNA11, GNA13, GNAQ, GNAS, GNB1, GPAM, GPS2, GRIN2A, GTF2I, H2BC5, H3-3A, H3-3B, H3C2, HLA-A, HLA-B, HNF1A, HNF1B, HNF4A, HNRNPF, HOXB3, HRAS, IDH1, IDH2, IFNGR1, IKZF1, IL7R, INS, JAK1, JAK2, KAT6B, KDM5C, KDM6A, KEAP1, KIT, KLF4, KLF5, KLHL6, KMT2B, KMT2C, KMT2D, KMT2E, KRAS, LATS2, LTB, MAP2K1, MAP2K2, MAP2K4, MAP3K1, MAPK1, MAX, MB21D2, MED12, MEF2B, MEN1, MET, MGA, MTOR, MYC, MYCN, MYD88, MYOD1, NCOR1, NF1, NF2, NFE2L2, NFKBIZ, NOTCH1, NOTCH2, NOTCH3, NOTCH4, NPM1, NRAS, NSD1, NTRK3, PAK5, PALB2, PAX5, PAX9, PBRM1, PCBP1, PDCD1, PDGFRA, PDX1, PHF6, PHOX2B, PIGA, PIGR, PIK3C2A, PIK3CA, PIK3CB, PIK3CD, PIK3CG, PIK3R1, PIK3R2, PIK3R3, PIM1, PKD1, POLE, PPM1D, PPP2R1A, PPP6C, PREX2, PRKAR1A, PRSS1, PSIP1, PTCH1, PTEN, PTPN11, PTPRT, RAC1, RAF1, RARG, RASA1, RASA2, RB1, RBM10, RET, RHOA, RHOB, RIT1, RNF43, ROBO2, RPL5, RUNX1, RXRA, SETD2, SF3B1, SFTPB, SMAD2, SMAD4, SMARCA4, SMARCB1, SOCS1, SOX17, SOX9, SPEN, SPOP, SRSF2, STAG2, STAT3, STK11, SUFU, TBL1XR1, TCF7L2, TERT, TET2, TG, TGFBR2, TMEM121, TNFRSF14, TNRC6B, TP53, TP63, TRAF3, TRAF3IP2, TSC1, U2AF1, UTY, VHL, XPO1, ZC3H12A, ZFHX3, ZFP36L1, ZFP36L2, ZNF750, ZRSR2

Column: 41586_2025_9448_MOESM3_ESM.xlsx-SupTable6_dndsGeneRHsignificanc-Supplementary_Table_6_dn_ds_restricted_hypothesis_test
Genes (266): ACVR1, ACVR2A, AJUBA, AKT1, AKT3, ALB, ALK, AMER1, APC, AR, ARHGAP35, ARID1A, ARID1B, ARID2, ARID5B, ASXL1, ASXL2, ATM, ATRX, AXIN1, AXIN2, B2M, BAP1, BCL2, BCOR, BCORL1, BMPR2, BORCS8-MEF2B, BRAF, BRCA1, BRCA2, CALR, CASP8, CBFB, CBL, CCND1, CCND3, CCNQ, CD79A, CD79B, CDH1, CDK12, CDK4, CDK6, CDKN1A, CDKN1B, CDKN2C, CEBPA, CHD4, CHEK2, CIC, CIDEB, CNBD1, CREBBP, CRLF2, CTCF, CTNNB1, CUL3, CXCR4, DCTN5, DDX3X, DICER1, DIS3, DNMT3A, DNMT3B, EGFR, EIF1AX, ELF3, EP300, EPHA2, EPHA5, ERAS, ERBB2, ERBB3, ERBB4, ERCC2, ERCC5, ERG, ESR1, ETV6, EZH2, FAT1, FAT2, FAT4, FBXW7, FGA, FGB, FGFR1, FGFR2, FGFR3, FIP1L1, FOXA1, FOXA2, FOXL2, FOXO1, FOXP1, FOXP3, FOXQ1, FRMPD3, FUBP1, GATA1, GATA2, GATA3, GCK, GNA11, GNA13, GNAQ, GNAS, GNB1, GPAM, GPS2, GRIN2A, GTF2I, H2BC5, H2BW2, H3-3A, H3-3B, H3C2, HLA-A, HLA-B, HNF1A, HNF1B, HNF4A, HNRNPF, HNRNPH2, HOXB3, HRAS, IDH1, IDH2, IFNGR1, IKZF1, IL7R, INS, INS-IGF2, JAK1, JAK2, KAT6B, KDM5C, KDM6A, KEAP1, KIT, KLC3, KLF4, KLF5, KMT2C, KMT2D, KMT2E, KRAS, LATS2, MAP2K1, MAP2K2, MAP2K4, MAP3K1, MAPK1, MAX, MB21D2, MED12, MEF2B, MEN1, MET, MGA, MTOR, MYC, MYCN, MYD88, MYOD1, NCOR1, NDUFB11, NF1, NF2, NFE2L2, NFKBIZ, NOTCH1, NOTCH2, NOTCH3, NOTCH4, NPM1, NRAS, NSD1, NTRK3, PAK5, PALB2, PAX5, PAX9, PBRM1, PCBP1, PDGFRA, PDX1, PHF6, PHOX2B, PIGA, PIGR, PIK3C2A, PIK3CA, PIK3CB, PIK3CD, PIK3CG, PIK3R1, PIK3R2, PIK3R3, PIM1, PKD1, POLE, PPM1D, PPP2R1A, PPP6C, PREX2, PRKAR1A, PRSS1, PSIP1, PTEN, PTPN11, PTPRT, RAC1, RAF1, RASA2, RB1, RBM10, RET, RHOA, RHOB, RIT1, RNF43, ROBO2, RPL5, RUNX1, RXRA, SETD2, SF3B1, SFTPB, SMAD2, SMAD4, SMARCA4, SMARCB1, SOCS1, SOX17, SOX9, SPEN, SPOP, SRSF2, STAG2, STAT3, STK11, SUFU, TBL1XR1, TCF7L2, TERT, TET2, TG, TGFBR2, TMEM121, TNFRSF14, TNRC6B, TP53, TP63, TRAF3IP2, TSC1, U2AF1, VHL, XPO1, ZC3H12A, ZFHX3, ZFP36L1, ZFP36L2, ZNF750, ZRSR2

Column: 41586_2025_9448_MOESM3_ESM.xlsx-SupTable8_DiseaseSummary-Supplementary_Table_8_Disease_summary
Genes (40): AR, ARHGAP35, ARID1A, BMPR2, BRAF, CBL, CCAR2, CSNK2B, CTNNB1, CUL3, DDX3X, DHX9, EP300, FAM222B, FGFR2, FGFR3, HRAS, KDM5B, KDM5C, KMT2D, KMT2E, KRAS, LZTR1, MIB1, NF1, NSD1, PPM1D, PRRC2A, PTEN, PTPN11, RAF1, RASA2, RBM12, RIT1, ROBO1, SCAF4, SMAD4, SMAD6, SSX1, TCF12

Column: 41586_2025_9448_MOESM4_ESM.pdf-0-Gene
Genes (27): AR, ARHGAP35, ARID1A, BRAF, CBL, CTNNB1, DDX3X, EP300, FGFR2, FGFR3, HRAS, KDM5B, KDM5C, KMT2D, KRAS, LZTR1, MIB1, NF1, NSD1, PPM1D, PTEN, PTPN11, RAF1, SMAD4, SMAD6, SSX1, TCF12
